Paper: PMC10274811
Gene lists read by software from the paper's tables and supplementary files (Rummagene). Names were converted to human gene symbols, whatever the organism studied; row order is not kept.

Column: nihpp-2023.06.07.544135v1.pdf-15-Item
Genes (10): RACK1 ABCE1 VCP XRN1 HBS1L NEMF ANKZF1 LTN1 ZNF598 PELO
